Paper: PMC12700268 (part 1 of 4)
Gene lists read by software from the paper's tables and supplementary files (Rummagene). Names were converted to human gene symbols, whatever the organism studied; row order is not kept.

Column: rccm.202501-0217OCS2.xlsx-Table_S3_Sheet_1-Table_S3_Sheet_1_Inflammatory_genes_and_cytokine_score_related_to_Figure_2_Figures_S4-6
Genes (201): ABCA1 ABI1 ACVR1B ACVR2A ADGRE1 ADM ADORA2B ADRM1 AHR APLNR AQP9 ATP2A2 ATP2B1 ATP2C1 AXL BDKRB1 BEST1 BST2 BTG2 C3AR1 C5AR1 CALCRL CCL17 CCL2 CCL20 CCL22 CCL24 CCL5 CCL7 CCR7 CCRL2 CD14 CD40 CD48 CD55 CD69 CD70 CD82 CDKN1A CHST2 CLEC5A CMKLR1 CSF1 CSF3 CSF3R CX3CL1 CXCL10 CXCL11 CXCL6 CXCL8 CXCL9 CXCR6 CYBB DCBLD2 EBI3 EDN1 EIF2AK2 EMP3 EREG F3 FFAR2 FPR1 FZD5 GABBR1 GCH1 GNA15 GNAI3 GP1BA GPC3 GPR132 GPR183 HAS2 HBEGF HIF1A HPN HRH1 ICAM1 ICAM4 ICOSLG IFITM1 IFNAR1 IFNGR2 IL10 IL10RA IL12B IL15 IL15RA IL18 IL18R1 IL18RAP IL1A IL1B IL1R1 IL2RB IL4R IL6 IL7R INHBA IRAK2 IRF1 IRF7 ITGA5 ITGB3 ITGB8 KCNA3 KCNJ2 KCNMB2 KIF1B KLF6 LAMP3 LCK LCP2 LDLR LIF LPAR1 LTA LY6E LYN MARCO MEFV MEP1A MET MMP14 MSR1 MXD1 MYC NAMPT NDP NFKB1 NFKBIA NLRP3 NMI NMUR1 NOD2 NPFFR2 OLR1 OPRK1 OSM OSMR P2RX4 P2RX7 P2RY2 PCDH7 PDE4B PDPN PIK3R5 PLAUR PROK2 PSEN1 PTAFR PTGER2 PTGER4 PTGIR PTPRE PVR RAF1 RASGRP1 RELA RGS1 RGS16 RHOG RIPK2 RNF144B ROS1 RTP4 SCARF1 SCN1B SELE SELENOS SELL SEMA4D SERPINE1 SGMS2 SLAMF1 SLC11A2 SLC1A2 SLC28A2 SLC31A1 SLC31A2 SLC4A4 SLC7A1 SLC7A2 SPHK1 SRI STAB1 TACR1 TACR3 TAPBP TIMP1 TLR1 TLR2 TLR3 TNFAIP6 TNFRSF1B TNFRSF9 TNFSF10 TNFSF14 TNFSF15 TNFSF9 TPBG VIP

Column: rccm.202501-0217OCS2.xlsx-Table_S3_Sheet_1-Unnamed_1
Genes (142): AMH BMP3 BMP4 BMP6 BMP7 BMP8B CCL11 CCL16 CCL17 CCL18 CCL19 CCL2 CCL20 CCL22 CCL23 CCL25 CCL27 CCL28 CCL3 CCL3L1 CCL4 CCL4L2 CCL5 CCL7 CCL8 CD40LG CD70 CERS1 CLCF1 CSF1 CSF2 CSF3 CXCL1 CXCL10 CXCL11 CXCL12 CXCL16 CXCL2 CXCL3 CXCL5 CXCL6 CXCL8 CXCL9 EBI3 EDA FASLG FGF11 FGF13 FGF18 FGF19 FGF2 FGF22 FGF23 FGF7 FGF9 GDF10 GDF11 GDF15 GDF7 GDF9 GH1 HBEGF HGF IFNA1 IFNA2 IFNB1 IFNG IFNL1 IFNW1 IGF1 IL10 IL12A IL12RB1 IL12RB2 IL13 IL15 IL16 IL17C IL18 IL18R1 IL1A IL1B IL1RN IL2 IL20 IL21 IL22 IL23A IL23R IL24 IL26 IL27 IL2RA IL32 IL33 IL4 IL5 IL6 IL7 INHBA INHBE LIF LTA LTB MIF OSM PDGFA PDGFB PDGFC PDGFD PF4 PF4V1 PPBP SCYL1 SCYL2 SCYL3 SPP1 TAFA1 TAFA2 TGFA TGFB1 TGFB2 TGFB3 TNF TNFSF10 TNFSF11 TNFSF12 TNFSF13 TNFSF13B TNFSF14 TNFSF4 TNFSF8 TNFSF9 TPO TSC1 TSLP TXLNA VEGFA VEGFB VEGFC XCL1 XCL2

Column: rccm.202501-0217OCS2.xlsx-Table_S4_Sheet_2-names
Genes (1570): A2M ABCA3 ABCB10 ABCC1 ABCC4 ABCD2 ABCF2 ABHD14A ABHD17A ABHD17C ABHD6 ABL1 ABTB3 ACAA2 ACAD11 ACBD3 ACOT7 ACSL4 ACTB ACTG1 ACTN4 ACTR2 ACTR3 ADAM10 ADAM17 ADAM22 ADAP1 ADARB1 ADCK2 ADCY7 ADCY9 ADD1 ADGRG5 ADK ADNP ADO AEBP2 AFDN AFG2A AGAP1 AGBL3 AGBL5 AGFG1 AGFG2 AGO4 AGPAT3 AGTPBP1 AHCYL1 AHCYL2 AIM2 AKT1 AKT3 ALKBH5 ALMS1 ALYREF AMBRA1 ANK2 ANKHD1 ANKIB1 ANKMY1 ANKRD11 ANKRD13A ANKRD13D ANKRD17 ANKRD36 ANKRD40 ANKRD44 ANKS1A ANKUB1 ANO10 ANTXR2 AOAH AP3B1 APBA2 APBB1IP APOBEC3D APOO APPL1 APPL2 ARAP2 ARB2A ARFGEF1 ARHGAP10 ARHGAP15 ARHGAP19 ARHGAP21 ARHGAP25 ARHGAP26 ARHGAP35 ARHGEF18 ARHGEF3 ARID1B ARIH1 ARL15 ARL17B ARL2 ARL4C ARL6IP1 ARL8A ARMC9 ARMH4 ARPC1A ARPC1B ARPC4 ARSB ASAP1 ASB7 ASCC3 ASPHD2 ASXL1 ATF7 ATG10 ATG7 ATOSA ATP10A ATP11A ATP11B ATP11C ATP1A3 ATP2C1 ATP5PO ATP8B1 ATP8B2 ATP9B ATPAF1 ATR ATRN ATXN1 ATXN7 AUH AUTS2 AVEN B2M B3GALT6 B4GALT5 BABAM2 BACC1 BAHD1 BAIAP2L1 BAX BBS9 BCAS3 BCL11B BCL2 BCL2L1 BCL3 BCL7C BCLAF3 BCR BEST1 BICRAL BIRC6 BLOC1S1 BLOC1S5 BMI1 BMP2K BMPR1A BMPR2 BOD1L1 BOLA2 BORCS8 BPNT2 BPTF BRD10 BRD4 BRD7 BRI3 BTBD1 BTBD2 BTBD6 BTBD7 BTLA BTRC C11orf65 C11orf68 C11orf71 C11orf98 C14orf39 C17orf67 C19orf12 C1S C1orf122 C1orf50 C2CD2L C2CD5 C5orf58 C7orf25 C8orf82 CAB39 CACNA2D2 CAMK1D CAMK2D CAMK2N1 CAMK4 CAMKMT CAMSAP1 CAPNS1 CARD11 CARD9 CARM1 CARMIL2 CARS2 CASD1 CASK CASTOR2 CATSPERB CBLB CBX4 CCDC102A CCDC134 CCDC146 CCDC39 CCDC61 CCDC7 CCDC71L CCDC85C CCDC88C CCDC9 CCDC91 CCDC92 CCNQ CCNY CCNYL1 CCR5 CD101 CD2AP CD302 CD38 CD70 CD74 CD81 CD96 CDC14A CDC34 CDIPT CDK19 CDK2AP1 CDK8 CDKAL1 CDKL1 CDKN2D CDR2 CDRT4 CDV3 CDYL CDYL2 CEBPB CEBPD CELF2 CENPB CENPP CEP120 CEP128 CEP192 CEP44 CEP95 CERS6 CFL1 CHI3L2 CHKB CHMP4A CHN2 CHPT1 CHST11 CHST14 CHSY1 CIDEB CIMAP1B CISD3 CIZ1 CLASP2 CLIC1 CLK2 CLN3 CLPTM1L CLYBL CNBD2 CNNM2 CNNM3 CNOT11 CNOT6 CNPY2 COG5 COG6 COG7 COG8 COMMD10 COMMD3 COMMD7 COP1 COPG2 COPRS CORO1A CORO7 CPEB3 CPOX CPT1A CRADD CRAMP1 CRIM1 CRIP1 CRLS1 CSAD CSGALNACT1 CSGALNACT2 CSK CSNK1E CSNK1G1 CSNK1G2 CSNK2A2 CSNK2B CTBP1 CTCF CTDNEP1 CTSD CTSZ CTU1 CUL3 CX3CR1 CYBA CYREN DAB1 DAPK2 DAZAP1 DBP DCAF1 DCAF15 DDX19B DDX39B DDX42 DDX51 DDX60 DEAF1 DENND1A DENND1B DEXI DGAT1 DGKH DGKZ DHFR DHX34 DIABLO DIAPH1 DIAPH2 DISC1 DISP1 DLG1 DLG3 DMTN DMWD DNAAF10 DNAAF5 DNAAF9 DNAI3 DNAJC13 DNAJC21 DNLZ DNM2 DOCK10 DOCK2 DOCK5 DOCK8 DOCK9 DOK6 DONSON DPY19L1 DPYD DRC8 DSE DTHD1 DTNB DTNBP1 DUS1L DUS2 DUSP5 DUT DVL3 DYM DYNLL2 DYNLT2B DYRK1A DYRK2 E2F4 EBPL ECH1 ECI1 EEF1E1 EEF1G EEFSEC EEIG2 EFHD2 EFR3A EGLN1 EGLN2 EHBP1 EHBP1L1 EID2 EIF3B EIF4A1 EIF4E3 EIF4G3 ELF4 ELK4 ELMO1 ELP4 EMG1 ENDOG ENOX2 ENTR1 EPC2 EPDR1 EPS15 EPSTI1 ERC1 ERCC5 ERCC6L2 ERMP1 ERO1A ERV3-1 ERVK3-1 ESR2 ESRRA ESYT2 ETS1 ETV6 ETV7 EVA1B EVA1C EVI2B EVI5L EXOC2 EXOC3 EXOC4 EXOC6 EXOC6B EXOC8 EXT1 FAF1 FAM107B FAM117A FAM117B FAM120A FAM120B FAM149B1 FAM168A FAM193A FAM20B FAM227B FAM3C FAM76B FAM89B FANCC FANCI FANCL FAR1 FAR2 FBH1 FBRSL1 FBXL14 FBXL15 FBXL17 FBXL6 FBXO11 FBXO33 FBXO45 FBXO46 FBXW4 FBXW7 FBXW8 FCHSD2 FDX2 FER FILIP1L FIRRM FKBP5 FKTN FLNA FMNL1 FMNL3 FNBP1 FNDC3A FNDC3B FNTA FOCAD FOXK1 FOXK2 FOXN3 FOXO1 FPGT FRAT1 FRAT2 FRMPD3 FRY FTO FUBP3 FUT8 FXN FXR2 FYN GAB3 GALK2 GALNT1 GALNT10 GALNT12 GALNT7 GAREM1 GATAD1 GBP1 GBP4 GBP5 GCH1 GCLC GDAP1 GDF11 GFI1 GIMAP1 GIMAP4 GIMAP5 GIMAP7 GIPC1 GIT1 GLCCI1 GLI4 GLRX5 GLS GLT8D2 GMDS GML GNA12 GNA13 GNAI2 GNAQ GNAS GNB1 GNB2 GOLGA7B GOLGA8A GOSR2 GPCPD1 GPD2 GPHN GPHRB GPS2 GRAMD1A GRAP2 GRK2 GRK6 GSK3A GSPT1 GTF2H2 GTF2H4 GTF2IRD2B GTPBP6 GZMA GZMB H1-10 H1-2 H1-3 H1-4 H1-5 H2AC13 H2AC14 H2AC17 H2AC20 H2AC6 HABP4 HDAC4 HDAC8 HDAC9 HDGF HDGFL2 HDGFL3 HEATR5A HEBP2 HECA HECTD4 HERC1 HERC3 HERC4 HEXA HFM1 HIBCH HIC2 HIGD1A HIP1 HIRA HIVEP3 HLA-A HLA-B HLA-DPB1 HLA-DQA1 HLA-DRA HLA-DRB1 HLA-G HLCS HMCES HMGXB3 HNRNPAB HNRNPD HNRNPH2 HNRNPU HNRNPUL2 HOOK2 HOXB4 HRAS HS2ST1 HS6ST1 HSD17B1 ICE1 IER5L IFFO2 IFI27 IFI30 IFITM1 IFITM2 IFNAR2 IFT54 IFT80 IGF2R IGFLR1 IKZF1 IL10RB IL15 IL2RG IL32 IL7 IMMP2L IMP3 INKA2 INO80B INPP4A INPP4B INSL6 INTS6 INTS7 INVS IPO4 IQGAP1 IQGAP2 IRAK1 IRAK1BP1 IRF2BP1 IRF9 ISY1 ITCH ITFG1 ITK ITPKB ITPR2 JAK2 JAKMIP2 JHY JMJD7 JMJD8 JMY JUND KANSL1L KAT2B KCMF1 KCNQ5 KCTD17 KCTD2 KCTD7 KDM1A KDM1B KDM3B KDM4A KDM4B KDM7A KHDRBS1 KHNYN KIAA0825 KIAA2013 KIF21B KIF2A KIFC2 KLF12 KLF13 KLF16 KLF2 KLHDC10 KLHL2 KLHL5 KLRC2 KLRC4 KLRK1 KMT2A KMT2B KMT5A KMT5B KPNA4 KSR1 LACTB LAG3 LARP4B LCORL LCP1 LDAH LDB1 LFNG LIME1 LLGL2 LMF1 LMNB2 LMTK2 LOC102724594 LPCAT1 LPGAT1 LPP LRBA LRFN3 LRIF1 LRRC37A3 LRRC8A LRRC8C LRRC8D LSM14B LTB4R2 LY75 LYN LYPLAL1 LYSET MALT1 MAML1 MAML2 MAN1A1 MAN1A2 MANEAL MAP2K2 MAP2K4 MAP2K5 MAP2K6 MAP3K1 MAP3K10 MAP3K12 MAP3K2 MAP3K3 MAP3K4 MAP3K5 MAP4K3 MAP4K4 MAP4K5 MAP7D1 MAPK1 MAPK14 MAPK3 MAPK8 MAPK9 MAPKAP1 MAPKAPK2 MAPKAPK5 MARCHF2 MARCHF8 MARCHF9 MARK2 MARK3 MARK4 MAST2 MAZ MBD2 MBD3 MBD5 MBNL1 MBTD1 MCM9 MCMBP MCOLN2 MCU MDFIC MDGA1 MED13L MED26 MEF2A MEGF9 METRN METTL15 METTL25 METTL6 MEX3C MFHAS1 MFSD12 MFSD6 MGAT4B MGAT5 MIB1 MICALL1 MICU2 MKLN1 MKNK2 MLEC MLLT1 MLYCD MMP24 MMP24OS MOGS MORC2 MOSMO MPND MPRIP MRGBP MSANTD2 MSANTD3 MSH3 MSL1 MSN MSRB2 MTA1 MTAP MTCP1 MTFR1 MTMR1 MTMR4 MTMR8 MTURN MXD4 MXI1 MXRA7 MYBL1 MYH9 MYL12A MYO1D MYO3B MYO5A MYO9B MYPOP MZT2A MZT2B N4BP1 NAA10 NADK2 NAGLU NAP1L4 NBAS NBEAL2 NBPF26 NCALD NCAPD3 NCK2 NCOA1 NCOA2 NCOA6 NDC80 NDST2 NDUFA11 NDUFA13 NDUFA7 NDUFB8 NDUFC2 NEK7 NELFB NENF NEO1 NFIL3 NHERF1 NICN1 NIN NIPA1 NKG7 NLK NLRC5 NME1 NOL12 NPDC1 NPHP3 NPIPB13 NPLOC4 NPTN NR2C2 NR3C2 NRF1 NSF NSMCE2 NSMCE3 NSMF NT5C2 NTNG2 NUBPL NUDT3 NUGGC NUP153 OGFRL1 OOEP OPN3 ORAI1 ORAI3 OSBP OSBPL11 OTOF OTUD4 OTUD5 PABPN1 PACS1 PACS2 PALM2AKAP2 PAM PAM16 PANK2 PAOX PAQR3 PARL PARP4 PARP9 PATZ1 PAXBP1 PBRM1 PBX2 PBX3 PCCA PCNX1 PDCD7 PDE3A PDE3B PDE5A PDE7A PDGFD PDS5A PDSS2 PDXK PDXP PDZD8 PELI2 PEX14 PEX6 PFN1 PGAM5 PGAP6 PGP PGRMC2 PHACTR2 PHC1 PHC2 PHF10 PHF14 PHF2 PHF21A PHF23 PHKB PI4K2B PI4KA PIBF1 PICALM PIGK PIK3CA PIK3R2 PIK3R5 PINK1 PINX1 PIP4K2A PIP5K1B PITPNA PITPNC1 PKD2 PKD2L2 PKN1 PLCB1 PLCL1 PLCL2 PLEK PLEKHA7 PLEKHA8 PLEKHM2 PLEKHO2 PLSCR3 PLXNC1 PMF1 PNRC1 POLA1 POLR2J3 POM121 POM121C POU2F1 PPAN PPFIA1 PPM1L PPP1R12B PPP1R13B PPP1R14B PPP1R35 PPP1R3F PPP2CB PPP2R2B PPP2R2D PPP2R3B PPP2R5A PPP3CA PPP3CB PPP3R1 PPP4R3A PPP6R1 PRDM1 PREX1 PRF1 PRH1 PRIM2 PRKACA PRKACB PRKCA PRKCB PRKCE PRKCH PRKN PRPF40B PRR12 PRR5 PSMA2 PSMB10 PSMB9 PSME2 PTBP2 PTEN PTMS PTOV1 PTP4A2 PTPN12 PTPN18 PTPN6 PTPRA PTPRC PTPRCAP PTPRJ PURA PURB PXMP2 PYCARD PYCR2 PYHIN1 PZP QKI QTMAN R3HCC1L R3HDM2 RAB11FIP2 RAB11FIP3 RAB12 RAB21 RAB22A RAB40C RAB43 RAB4B RABEP1 RABGAP1 RABGAP1L RABL3 RABL6 RAC2 RAD23B RAD50 RAD51B RAI1 RALBP1 RALGAPA2 RALGPS1 RANBP9 RAP1B RAP1GAP2 RAP1GDS1 RAP2A RAPGEF1 RAPGEF2 RAPGEF6 RASA1 RASA2 RASA3 RASA4 RASGRP1 RASSF3 RB1 RBAK RBFOX2 RBM12B RBM14 RBM15B RBM26 RBM27 RBM38 RBMS1 RCAN1 RCAN2 RCC1L RCC2 RCOR1 REC114 RECQL REDIC1 REEP3 REPIN1 RERE RETREG2 REV3L REXO1 RFNG RFX3 RFX7 RGPD8 RHBDD1 RHOC RHOQ RHOU RIC1 RIPOR2 RMND5A RNASEK RNF111 RNF144A RNF169 RNF187 RNF19B RNF220 RNF31 RNF38 RNGTT RNPEPL1 ROCK2 RORA RPE RPTOR RRAS RRAS2 RRP36 RTEL1 RUFY1 RUFY3 RUNX1 RUNX2 RUNX3 RYK S100A11 S100A4 S100A6 S100PBP S1PR4 SAMD4B SAMD9L SAMHD1 SAP30 SAP30L SARM1 SARNP SBF2 SBK1 SBNO2 SCAPER SCFD1 SCFD2 SCLT1 SCMH1 SDHAF2 SEC22A SEL1L3 SELENOI SELENOO SELL SEMA4D SENP3 SEPHS1 SERPINB6 SET SETBP1 SFMBT2 SFPQ SGCD SGMS1 SGPP1 SH2D3C SH3D19 SH3GL1 SH3GLB2 SH3RF2 SHLD2 SIAH2 SIDT1 SIK3 SIPA1 SIPA1L1 SIRPG SIRT1 SKAP1 SLAIN1 SLAMF6 SLC10A7 SLC12A2 SLC14A1 SLC15A4 SLC16A6 SLC1A5 SLC20A2 SLC25A12 SLC25A23 SLC25A24 SLC25A28 SLC25A29 SLC25A42 SLC25A53 SLC27A4 SLC2A13 SLC2A4RG SLC33A1 SLC35A1 SLC35D2 SLC35F1 SLC36A4 SLC39A11 SLC39A3 SLC45A4 SLC4A4 SLC52A2 SLC60A2 SLC71A2 SLC9A9 SLCO3A1 SLCO5A1 SLFN5 SLK SLX4IP SMAD3 SMAD4 SMAD7 SMAP2 SMARCA2 SMARCA5 SMARCAL1 SMARCC1 SMARCD2 SMCHD1 SMG6 SMPD2 SMURF1 SMYD3 SNF8 SNTA1 SNTB1 SNTB2 SNX15 SNX18 SNX24 SNX25 SOCS1 SOS1 SOS2 SOX13 SP4 SPAG6 SPATA13 SPATS2L SPECC1L SPIDR SPINDOC SPN SPOPL SPPL3 SQOR SRBD1 SRCAP SRF SRGAP2 SRGAP2C SRM SRPK2 SRRD SRRM2 SRSF2 SRSF9 SRXN1 SSBP3 SSBP4 SSH2 ST3GAL3 ST6GAL1 ST6GALNAC6 ST8SIA6 STAG1 STAM2 STAT1 STAT4 STAT5B STAU2 STEAP1B STIM2 STIMATE STK10 STK11 STK24 STK39 STRN STRN3 STT3B STUB1 STX2 STX6 STXBP4 STXBP5 SUMF1 SUN2 SUPT3H SURF1 SUSD1 SUZ12 SV2C SYNC SYNE1 SYNE2 SYNJ2BP SYNM TAB2 TAB3 TADA2B TAF10 TANC2 TANGO6 TAP2 TAPT1 TARBP1 TARDBP TATDN2 TBC1D1 TBC1D10B TBC1D19 TBC1D22A TBC1D32 TBC1D5 TBCEL TBCK TBL1X TBL1XR1 TBX21 TCEA2 TCF12 TCF20 TCFL5 TDRD3 TDRD7 TENM1 TENT4A TERF2 TESK1 TET1 TET3 TEX14 TFCP2 TFDP1 TFEB TG TGFB1 TGFBR1 TGFBR2 TGFBRAP1 THADA THAP11 THAP12 THEMIS TIAM2 TLK2 TLN1 TLNRD1 TM9SF3 TMBIM4 TMCC1 TMED7 TMEM117 TMEM120B TMEM127 TMEM131 TMEM135 TMEM161B TMEM181 TMEM203 TMEM238 TMEM250 TMEM259 TMEM35B TMEM65 TMEM91 TMLHE TMPO TMSB10 TMSB4X TNFSF12 TNIK TNKS TNKS2 TNRC6A TOP2B TOP6BL TOX TPD52 TPGS1 TPK1 TPRG1L TRAF3 TRAF3IP3 TRAK1 TRAPPC10 TRAPPC12 TRAPPC5 TRAPPC8 TRAPPC9 TRERF1 TRIM24 TRIM25 TRIM28 TRIM33 TRIM34 TRIM44 TRIM59 TRIM66 TRIOBP TRIP12 TRIR TRPS1 TSC22D1 TSHZ3 TSNAX TSPAN5 TSR3 TTC19 TTC33 TTC7A TUT1 TVP23C TXNDC5 TXNIP TXNL4A TXNRD1 TYW1B U2AF1 UBA5 UBAC1 UBALD2 UBE2F UBE2H UBE2M UBE2O UBE2Q1 UBE2R2 UBE2S UBE2V1 UBE2W UBE2Z UBE3C UBFD1 UBN2 UBR3 UCP2 ULK1 ULK4 UMAD1 UNC93B1 UPF1 URI1 USP12 USP24 USP25 USP32 USP47 USP9Y UST UTRN VAMP2 VAV3 VEGFB VIM VKORC1 VKORC1L1 VOPP1 VPS13B VPS13C VPS33A VPS33B VPS41 VPS50 VPS54 VPS8 VTI1A VWA8 WDPCP WDR7 WEE1 WIZ WNT5B WRNIP1 WSB2 WWOX WWP1 XKR6 XPO6 XPO7 XPR1 XRCC4 XRN1 XRRA1 XYLT1 YBX3 YPEL1 YPEL3 YRDC YTHDF1 YWHAH ZBED4 ZBTB11 ZBTB22 ZBTB7A ZCCHC2 ZCCHC7 ZCWPW2 ZDHHC13 ZDHHC14 ZDHHC18 ZDHHC2 ZDHHC20 ZDHHC8 ZEB1 ZEB2 ZFAND3 ZFC3H1 ZFP91 ZFPM1 ZFYVE28 ZHX3 ZMIZ1 ZMYM4 ZMYM6 ZMYND11 ZMYND19 ZNF12 ZNF124 ZNF141 ZNF235 ZNF251 ZNF280D ZNF282 ZNF316 ZNF337 ZNF398 ZNF407 ZNF438 ZNF48 ZNF513 ZNF544 ZNF565 ZNF587B ZNF598 ZNF609 ZNF611 ZNF639 ZNF641 ZNF652 ZNF700 ZNF710 ZNF718 ZNF740 ZNF75D ZNF765 ZNF775 ZNF777 ZNF780B ZNF782 ZNF787 ZNF81 ZNF831 ZNF852 ZNF865 ZNG1E ZNRF1 ZNRF2 ZRANB3 ZSCAN32 ZSWIM5 ZSWIM6 ZSWIM9 ZXDC

Column: rccm.202501-0217OCS2.xlsx-Table_S4_Sheet_3-names
Genes (1453): A2M ABCA3 ABCB1 ABCB10 ABCC1 ABCD2 ABCF2 ABHD14A ABHD17A ABHD17C ABHD6 ABL1 ACAA2 ACAD11 ACBD3 ACOT7 ACSL4 ACTR2 ADAM10 ADAM22 ADARB1 ADCK2 ADCY7 ADCY9 ADD1 ADK ADNP AEBP2 AFDN AFG2A AGAP1 AGBL3 AGBL5 AGFG1 AGFG2 AGO4 AGPAT3 AGTPBP1 AHCYL2 AKAP8L AKT1 AKT3 ALMS1 ALOX5AP ALYREF AMBRA1 ANK2 ANKHD1 ANKIB1 ANKMY1 ANKRD11 ANKRD17 ANKRD36 ANKRD40 ANKRD44 ANKS1A ANKUB1 ANO10 ANTXR2 AOAH AP3B1 APBA2 APOO APPL2 ARAP2 ARB2A AREG ARFGEF1 ARHGAP15 ARHGAP19 ARHGAP21 ARHGAP26 ARHGAP35 ARHGEF18 ARHGEF3 ARID1B ARIH1 ARL15 ARL2 ARL4C ARL6IP1 ARL8A ARMC9 ARMH4 ARPC1A ARPC1B ARPC4 ARSB ASAP1 ASB7 ASCC3 ASPHD2 ASXL1 ATG10 ATG7 ATOSA ATP10A ATP11A ATP11B ATP11C ATP1A3 ATP2C1 ATP5PO ATP8A1 ATP8B1 ATP8B2 ATP9B ATPAF1 ATR ATRN ATXN1 ATXN7 AUH AUTS2 AVEN B3GALT6 B4GALT5 BABAM2 BACC1 BAHD1 BAIAP2L1 BAX BBS9 BCAS3 BCL11B BCL2 BCL3 BCL7C BCLAF3 BCR BEST1 BICRAL BIRC6 BLOC1S1 BLOC1S5 BMP2K BMPR1A BMPR2 BOD1L1 BOLA2 BORCS8 BPNT2 BPTF BRAF BRD10 BRD4 BRD7 BRI3 BTBD1 BTBD6 BTBD7 BTG1 BTRC C11orf65 C11orf68 C11orf71 C14orf39 C17orf67 C1S C1orf122 C5orf58 C7orf25 C8orf82 C9orf72 CAB39 CAMK1D CAMK2D CAMK2N1 CAMK4 CAMKMT CAMSAP1 CAPNS1 CAPS2 CARD11 CARD9 CARM1 CARMIL2 CARS2 CASD1 CASK CASTOR2 CATSPERB CBLB CBX4 CCDC102A CCDC134 CCDC146 CCDC39 CCDC61 CCDC7 CCDC71L CCDC85C CCDC88C CCDC9 CCDC91 CCDC92 CCNH CCNQ CCNY CCNYL1 CCR5 CD302 CD38 CD55 CD70 CD74 CD81 CD96 CDC14A CDC34 CDC42SE2 CDIPT CDK19 CDK2AP1 CDKAL1 CDKL1 CDR2 CDRT4 CDV3 CDYL CDYL2 CEBPB CEBPD CELF2 CEMIP2 CENPB CENPP CEP120 CEP128 CEP192 CEP95 CERS6 CFH CHKB CHMP4A CHN2 CHPT1 CHST11 CHST14 CHSY1 CIDEB CIMAP1B CIZ1 CLASP2 CLIP4 CLK2 CLN3 CLPTM1L CLYBL CMIP CNBD2 CNNM2 CNNM3 CNNM4 CNOT11 CNOT6 CNOT6L CNPY2 COG5 COG7 COG8 COMMD10 COMMD3 COMMD7 COP1 COPRS CORO7 CPEB3 CPNE8 CPOX CPT1A CRADD CRAMP1 CRIM1 CRIP1 CRYBG1 CSAD CSGALNACT1 CSGALNACT2 CSNK1E CSNK1G1 CSNK1G2 CSNK2A2 CSNK2B CTBP1 CTCF CTDNEP1 CTLA4 CTSD CTSZ CTU1 CUL3 CYBA CYP4V2 CYREN DAB1 DAPK2 DAZAP1 DBP DCAF15 DDIT4 DDX19B DDX39B DDX51 DDX60 DEAF1 DENND1A DENND1B DENND4A DENND6A DEXI DGAT1 DGKH DGKZ DHFR DHX34 DIABLO DIAPH1 DIAPH2 DISC1 DLG1 DLG3 DMTN DMWD DNAAF10 DNAAF5 DNAI3 DNAJC13 DNAJC21 DNLZ DNM2 DOCK10 DOCK2 DOCK5 DOCK8 DOCK9 DOK6 DPY19L1 DPYD DRC8 DSE DTHD1 DTNBP1 DUS1L DUSP16 DUSP5 DUT DYM DYNLL2 DYNLT2B DYRK1A DYRK2 E2F4 EBPL ECH1 ECI1 EEF1E1 EEF1G EEFSEC EEIG2 EFHD2 EFNA5 EFR3A EGLN1 EHBP1 EHBP1L1 EID2 EIF3B EIF4A1 EIF4E3 EIF4G3 ELK4 ELMO1 ELP4 EMG1 ENDOG ENTR1 EPB41L4A EPC2 EPDR1 EPS15 ERC1 ERCC5 ERCC6L2 ERMP1 ERO1A ERP27 ERV3-1 ESR2 ESRRA ESYT2 ETS1 ETV6 EVA1B EVA1C EVI5L EXOC2 EXOC3 EXOC4 EXOC6B EXOC8 EXT1 FAF1 FAM107B FAM117A FAM117B FAM120B FAM149B1 FAM168A FAM169A FAM193A FAM20B FAM227B FAM3C FAM89B FANCC FANCI FANCL FAR1 FAR2 FARS2 FBH1 FBRSL1 FBXL14 FBXL17 FBXL6 FBXO11 FBXO2 FBXO33 FBXO46 FBXW4 FBXW7 FBXW8 FCHSD2 FDX2 FER FILIP1L FIRRM FKBP5 FKTN FLNA FMN1 FMNL1 FMNL3 FMO5 FNBP1 FNDC3A FNDC3B FOCAD FOXK1 FOXK2 FOXN3 FOXO1 FPGT FRAT1 FRAT2 FRY FTO FUT8 FXN FYN GAB3 GALNT1 GALNT10 GALNT12 GALNT7 GAREM1 GBP1 GBP4 GBP5 GCH1 GCLC GDAP1 GFI1 GIMAP5 GIPC1 GIT1 GLCCI1 GLI4 GLRX5 GLS GLT8D2 GMDS GML GNA12 GNAI2 GNAQ GNAS GNB1 GOLGA7B GOLGA8A GOSR2 GPCPD1 GPD2 GPHN GPHRB GPS2 GRAMD1A GRAP2 GRK6 GSK3A GSPT1 GSTM1 GTF2H4 GTF2IRD2B GTPBP6 GZMA GZMB H1-10 H1-2 H1-3 H1-4 H1-5 H2AC11 H2AC13 H2AC17 H2AC6 H2BC11 H2BC15 H3C10 HABP4 HBB HDAC4 HDAC8 HDAC9 HDGF HDGFL2 HDGFL3 HEATR5A HEBP2 HECA HECTD4 HERC1 HERC3 HERC4 HEXA HFM1 HIC2 HIGD1A HIP1 HIPK2 HIRA HIVEP3 HLA-A HLA-B HLA-DPB1 HLA-DQA1 HLA-DRA HLA-DRB1 HLA-G HLCS HMCES HMGXB3 HNRNPAB HNRNPD HNRNPU HNRNPUL2 HOOK2 HOXB4 HRAS HS6ST1 HSD17B1 ICE1 IFFO2 IFI30 IFITM1 IFITM2 IFNAR2 IFT54 IGF2R IGFLR1 IKZF1 IL15 IL2RG IL32 IL7 IL7R IMMP2L IMP3 INKA2 INO80B INPP4A INPP4B INSL6 INVS IPO4 IQGAP2 IRAK1 IRF2BP1 IRF9 ISY1 ITFG1 ITGA6 ITK ITPR2 JAK2 JMJD7 JMJD8 JMY JUND KANSL1L KAT2B KCMF1 KCNQ5 KCTD17 KCTD2 KCTD7 KDM1A KDM3B KDM4A KDM7A KHDRBS1 KHNYN KIAA0825 KIAA2013 KIF13B KIF21B KIF2A KIFC2 KLF11 KLF12 KLF13 KLF2 KLHDC10 KLHL2 KLHL5 KLRC2 KLRC4 KLRK1 KMT2A KMT2B KPNA4 KSR1 LARP4B LCORL LCP1 LDAH LDB1 LFNG LHFPL5 LIME1 LLGL2 LMF1 LMNB2 LMTK2 LOC102724594 LPCAT1 LPGAT1 LPP LRBA LRFN3 LRIG1 LRP8 LRRC37A3 LRRC8B LRRC8C LSM14B LTB4R2 LY75 LYN LYSET MALT1 MAML1 MAML2 MAN1A1 MANEAL MAP2K2 MAP2K4 MAP2K5 MAP3K1 MAP3K10 MAP3K12 MAP3K2 MAP3K3 MAP3K4 MAP3K5 MAP4K3 MAP4K4 MAP4K5 MAP7D1 MAPK1 MAPK14 MAPK3 MAPK8 MAPK9 MAPKAP1 MAPKAPK2 MAPKAPK5 MARCHF2 MARCHF8 MARCHF9 MARK2 MARK3 MARK4 MAST2 MAZ MBD2 MBD3 MBD5 MBNL1 MBTD1 MCM9 MCMBP MCOLN2 MCTP2 MCU MDFIC MED13L MED26 MEF2A MEGF9 METRN METRNL METTL15 METTL25 MEX3C MFHAS1 MFSD12 MFSD6 MGAT4B MGAT5 MIB1 MICALL1 MKLN1 MKNK2 MLLT1 MLYCD MMP24OS MNAT1 MOGS MORC2 MOSMO MPND MPRIP MRGBP MSANTD3 MSH3 MSN MSRB2 MTA1 MTAP MTCP1 MTFR1 MTMR1 MTMR4 MTMR8 MTURN MVB12B MXD4 MXI1 MXRA7 MYBL1 MYH9 MYL12A MYO1D MYO3B MYO5A MYO9B MYPOP MZT2A MZT2B N4BP1 NAA10 NACC1 NACC2 NADK2 NAGLU NAP1L4 NBAS NBEAL2 NBPF26 NCALD NCAM1 NCAPD3 NCK2 NCOA1 NCOA2 NCOA6 NDC80 NDST2 NDUFA11 NDUFA13 NDUFA7 NDUFB8 NDUFC2 NEK7 NELFB NENF NFIL3 NFKB1 NICN1 NIN NIPA1 NKG7 NLK NLRC5 NME1 NPDC1 NPHP3 NPIPB13 NPLOC4 NR1D2 NR2C2 NR3C2 NRF1 NSF NSMCE2 NSMCE3 NSMF NT5C2 NTNG2 NTRK1 NUDT3 NUGGC NUP153 OGFRL1 OOEP OPN3 OPRM1 ORAI1 OSBP OSBPL11 OSGIN2 OTUD4 OTUD5 OTULIN PABPN1 PACS1 PACS2 PALM2AKAP2 PAM PAM16 PAQR3 PARD6G PARL PARP4 PATZ1 PAX8 PAXBP1 PBRM1 PBX2 PBX3 PCCA PCNX1 PDCD7 PDE3A PDE3B PDE5A PDE7A PDGFD PDS5A PDSS2 PDXK PDXP PDZD8 PELI2 PEX14 PEX6 PFN1 PGAM5 PGAP6 PGP PGRMC2 PHACTR2 PHC1 PHC2 PHF10 PHF2 PHF21A PHKB PI4K2A PI4K2B PI4KA PIBF1 PICALM PIGK PIK3CA PIK3R2 PIK3R5 PINK1 PINX1 PIP4K2A PIP5K1B PITPNA PITPNC1 PKD2 PKD2L2 PKN1 PLCB1 PLCL1 PLCL2 PLEK PLEKHA7 PLEKHA8 PLEKHG1 PLEKHM2 PLEKHO2 PLSCR3 PLXNC1 PMF1 PNRC1 POLA1 POLR2J3 POM121 POM121C POU2F1 PPAN PPFIA1 PPM1L PPP1R12B PPP1R13B PPP1R14B PPP1R16B PPP1R35 PPP1R3D PPP1R3F PPP2CB PPP2R2B PPP2R2D PPP2R3B PPP2R5A PPP2R5C PPP3CA PPP3CB PPP3R1 PPP6R1 PPP6R3 PRDM1 PREX1 PRF1 PRH1 PRIM2 PRKACA PRKCA PRKCB PRKCE PRKCH PRKCQ PRKN PRR12 PRR5 PSMA2 PTBP2 PTEN PTOV1 PTP4A2 PTPN12 PTPN18 PTPRA PTPRC PTPRCAP PTPRJ PUM2 PURA PURB PXMP2 PYCR2 PYHIN1 PZP QKI QTMAN R3HCC1L R3HDM2 RAB11FIP2 RAB11FIP3 RAB12 RAB21 RAB22A RAB40C RAB43 RAB4B RABGAP1L RABL6 RAD23B RAD50 RAD51B RAI1 RALBP1 RALGAPA2 RALGPS1 RANBP9 RAP1GAP2 RAP1GDS1 RAP2A RAPGEF1 RAPGEF2 RAPGEF6 RASA1 RASA2 RASA3 RASA4 RASGRP1 RASSF3 RB1 RBAK RBFOX2 RBM14 RBM15B RBM26 RBM27 RBM38 RBMS1 RCAN1 RCC1L RCC2 RCOR1 REDIC1 REEP3 REPIN1 RERE REV3L REXO1 RFFL RFNG RFX3 RFX7 RGPD8 RHBDD1 RHOC RHOQ RHOU RIC1 RICTOR RIPOR2 RMI2 RMND5A RNASEK RNF103 RNF111 RNF144A RNF169 RNF187 RNF19B RNF220 RNF31 RNF38 RNGTT RNPEPL1 ROCK2 RORA RPTOR RRAS RRAS2 RRP36 RUFY1 RUFY3 RUNX1 RUNX2 RUNX3 RYK S1PR4 SAMD1 SAMD4B SAMD9L SAP30 SAP30L SARM1 SARNP SBF2 SBK1 SBNO2 SCAPER SCFD1 SCFD2 SCLT1 SCMH1 SDHAF2 SEC22A SEL1L3 SELENOI SELENOO SEMA4D SENP3 SEPHS1 SET SETBP1 SFMBT2 SFPQ SGCD SGMS1 SGPP1 SH3D19 SH3GLB2 SHLD2 SIAH2 SIDT1 SIK3 SIPA1 SIPA1L1 SIRT1 SKAP1 SLAIN1 SLAMF6 SLC10A7 SLC12A2 SLC14A1 SLC15A4 SLC16A6 SLC1A5 SLC20A2 SLC25A23 SLC25A24 SLC25A28 SLC25A29 SLC25A42 SLC25A53 SLC26A3 SLC2A13 SLC2A4RG SLC30A1 SLC33A1 SLC35A1 SLC35D1 SLC35D2 SLC35F1 SLC36A4 SLC39A11 SLC39A3 SLC45A4 SLC4A4 SLC4A7 SLC52A2 SLC60A2 SLC71A2 SLC9A9 SLCO3A1 SLCO5A1 SLFN5 SLK SMAD3 SMAD4 SMAD7 SMAP2 SMARCA2 SMARCC1 SMARCD2 SMCHD1 SMPD2 SMURF1 SMYD3 SNF8 SNTA1 SNTB1 SNTB2 SNX15 SNX24 SNX25 SOCS1 SOS1 SOS2 SOX13 SPAG6 SPATA13 SPATS2L SPECC1L SPIDR SPINDOC SPOPL SPPL3 SRBD1 SRCAP SRF SRGAP2 SRGAP2C SRM SRRD SRRM2 SRSF2 SRSF9 SRXN1 SSBP3 SSBP4 SSH2 ST6GAL1 ST8SIA6 STAG1 STAM2 STAT1 STAT4 STAT5B STAU2 STEAP1B STIM2 STIMATE STK10 STK11 STK24 STK39 STRN STRN3 STT3B STUB1 STX2 STX6 STXBP4 STXBP5 SUMF1 SUN2 SUPT3H SUSD1 SV2C SYNC SYNE1 SYNM SYTL3 TAB2 TAB3 TADA2B TAF10 TANC2 TANK TAP2 TAPT1 TARDBP TATDN2 TBC1D1 TBC1D10B TBC1D19 TBC1D22A TBC1D2B TBC1D32 TBC1D5 TBCEL TBCK TBL1X TBL1XR1 TBX21 TCEA2 TCF12 TCF20 TDRD3 TDRD7 TENM1 TENT4A TERF2 TESK1 TET3 TEX14 TFCP2 TFDP1 TFEB TG TGFB1 TGFBR1 TGFBRAP1 THADA THAP11 THAP12 THEMIS TIAM2 TIMM10B TLK2 TLN1 TLNRD1 TM9SF3 TMBIM4 TMCC1 TMED7 TMEM117 TMEM120B TMEM127 TMEM131 TMEM135 TMEM161B TMEM181 TMEM203 TMEM238 TMEM250 TMEM259 TMEM65 TMEM91 TMLHE TMPO TMSB10 TNFSF12 TNIK TNIP3 TNKS TNKS2 TNRC6A TOP2B TOX TPGS1 TPK1 TPRG1L TRAF3 TRAK1 TRAPPC10 TRAPPC12 TRAPPC5 TRAPPC8 TRAPPC9 TRERF1 TRIM24 TRIM25 TRIM28 TRIM33 TRIM34 TRIM44 TRIM59 TRIOBP TRIP12 TRPC1 TRPS1 TSC22D1 TSHZ3 TSNAX TSPAN5 TSR3 TTC19 TTC33 TUT1 TVP23C TXNDC5 TXNIP TXNL4A TXNRD1 TYW1B U2AF1 UBA5 UBAC1 UBALD2 UBE2H UBE2M UBE2O UBE2Q1 UBE2R2 UBE2S UBE2V1 UBE2W UBE2Z UBE3C UBFD1 UBR3 ULK1 ULK4 UMAD1 UNC93B1 UPF1 URI1 USP12 USP24 USP25 USP32 USP47 USP7 USP9Y UST UTRN VAMP2 VAV3 VEGFB VIM VKORC1 VOPP1 VPS13B VPS13C VPS33A VPS33B VPS41 VPS50 VPS54 VTI1A VWA8 WDPCP WDR7 WDR81 WEE1 WIZ WNT5B WRNIP1 WSB2 WWOX WWP1 WWP2 XKR6 XPO6 XPO7 XPR1 XRN1 XRRA1 XYLT1 YBX3 YPEL1 YPEL3 YRDC YTHDF1 YWHAH ZBED4 ZBTB11 ZBTB22 ZBTB7A ZCCHC2 ZCCHC7 ZCWPW2 ZDHHC14 ZDHHC18 ZDHHC2 ZDHHC20 ZDHHC8 ZEB1 ZEB2 ZFAND3 ZFC3H1 ZFP36L2 ZFP91 ZFPM1 ZFYVE28 ZHX3 ZMIZ1 ZMYM4 ZMYM6 ZMYND11 ZMYND19 ZNF12 ZNF141 ZNF251 ZNF282 ZNF316 ZNF337 ZNF398 ZNF407 ZNF438 ZNF48 ZNF544 ZNF565 ZNF587B ZNF598 ZNF609 ZNF639 ZNF641 ZNF652 ZNF700 ZNF710 ZNF718 ZNF737 ZNF740 ZNF75D ZNF777 ZNF782 ZNF787 ZNF81 ZNF814 ZNF831 ZNF865 ZNRF1 ZNRF2 ZRANB3 ZSCAN32 ZSWIM5 ZSWIM6 ZSWIM9 ZXDC
